Paper: PMC8176925
Source: Rummagene, which extracts columns of genes from supplementary tables. Genes are given as human symbols even where the study used another organism, and not in the table's order.

Column: Data_Sheet_1.docx-4-Gene__name
Caption: 2018, the fatty acid profiles were compared between HC and PC. As shown in **Supplementary Table 1**  Click here for additional data file
Genes (7): KRT75 MDH2 PCK2 PEPC RPE RPIA TKT

Column: Data_Sheet_1.docx-6-PEPC
Caption: 2018, the fatty acid profiles were compared between HC and PC. As shown in **Supplementary Table 1**  Click here for additional data file
Genes (12): CS FGFR1 FGFR3 G6PD GPI MDH2 PCK2 PGD RPE RPIA SDHD TKT
